Paper: PMC11272395
Source: Rummagene, which extracts columns of genes from supplementary tables. Genes are given as human symbols even where the study used another organism, and not in the table's order.

Column: fcae231_supplementary_data.docx-0-Studied_Genes
Genes (21): SCN1B, GABRB3, GABRD, GABRB1, SCN1A, GRIN2D, CNTNAP2, KCNQ3, KCNB1, PDYN, GABRA1, KCNA2, GRINA, KCNMA1, KCNC1, GRIN2A, LGI1, SCN2A, KCNT1, GABRB2, GABRG2
